Gene lists read by software from the paper's tables and supplementary files (Rummagene). Names were converted to human gene symbols, whatever the organism studied; row order is not kept.

Genes (9): ACE, PSME4, SPA17, HSPA2, NDUFS1, ACR, ATP1A4, UQCRC2, CCT3
Column: AJA-22-88.nxml--Antibody
Caption: **Table 3**  Proteomic data of the differentially expressed proteins identified in the spermatozoa samples of fertile men (control) and men with testicular cancer seminoma before cancer therapy, which were selected for validation by western blotControlACEACRATP1A4ATP5A1CCT3HSPA2NDUFS1PSME4SPA17UQCRC2

Genes (10): ATP1A4, SPA17, CCT3, ACR, HSPA2, NDUFS1, PSME4, ACE, ATP5F1A, UQCRC2
Column: AJA-22-88.nxml--Protein

Paper: PMC6958970
